Paper: PMC10837479
Source: Rummagene, which extracts columns of genes from supplementary tables. Genes are given as human symbols even where the study used another organism, and not in the table's order.

Column: BLOODA_ADV-2023-010400-mmc1.pdf-1-Unnamed_0
Genes (18): CCL23, CCN1, CD244, CD274, CEACAM1, CEACAM8, FCRLB, FGFBP1, HMOX1, IKBKG, IL7, ITGAV, MERTK, MIA, OSM, PTX3, SELPLG, TNFSF11

Column: BLOODA_ADV-2023-010400-mmc1.pdf-2-IL1RL2
Genes (20): CCL7, CCL8, IL10, IL10RA, IL10RB, IL12B, IL17C, IL18, IL27, IL4R, IL6, ITGB1BP2, ITGB5, KLK13, LEP, LIFR, LY9, LYN, LYPD3, MMP7

Column: BLOODA_ADV-2023-010400-mmc1.pdf-2-PAR-1
Genes (19): KITLG, NECTIN4, PARP1, PDCD1LG2, PODXL, PPY, PRELP, PRSS27, PRSS8, REN, RSPO3, S100A4, SCAMP3, SEZ6L, SIRT2, SLAMF1, SLAMF7, SORT1, SULT1A1

Column: BLOODA_ADV-2023-010400-mmc1.pdf-2-TFPI-2
Genes (24): FLT4, LTA, TGFA, TGFBR2, TGM2, THBS2, THPO, TLR3, TNFRSF10A, TNFRSF10B, TNFRSF11A, TNFRSF13B, TNFRSF19, TNFRSF4, TNFRSF9, TNFSF12, TNFSF14, TXLNA, VEGFD, VIM, WFDC2, WIF1, XCL1, XPNPEP2
